Paper: PMC4157870
Source: Rummagene, which extracts columns of genes from supplementary tables. Genes are given as human symbols even where the study used another organism, and not in the table's order.

Column: pone.0107246.s001.doc-0-Gene
Caption: are co-regulated by FOXA/ERα, located at FOXA TFBEs near or within genes’ promoter regions (**Table S1**)  Candidate variants identified by bioinformatic procedure.(DOC)  Click here for additional data file
Genes (6): DTD2, SERPINA6, HES1, KRTAP2-3, ITIH2, BATF
